Paper: PMC7139530
Source: Rummagene, which extracts columns of genes from supplementary tables. Genes are given as human symbols even where the study used another organism, and not in the table's order.

Column: ijms-21-01965.nxml--Unnamed_0
Caption: (Figure 5A, Table S1). The 10 most up- and downregulated genes are shown in **Table 1**  The 10 most up- and downregulated genes in SCP1GFP/SCX vs. SCP1GFP cell pellets10 most upregulated genesPLXDC2SLC4A3AC097478.1TSHZ2LINC01285SCXAC010615.2RNF212PON110 most downregulated genesVAT1LKCNJ2KYNUVCAM1ZNF804ASOX5CES1MYOCDAC023301.1
Genes (14): SCX, RNF212, KYNU, VAT1L, SLC4A3, PON1, VCAM1, MYOCD, KCNJ2, TSHZ2, PLXDC2, CES1, SOX5, ZNF804A
